Paper: PMC8829121
Gene lists read by software from the paper's tables and supplementary files (Rummagene). Names were converted to human gene symbols, whatever the organism studied; row order is not kept.

Column: Table2.DOCX-0-Gene
Caption: Click here for additional data file
Genes (237): PCSK1N, TCF7L1, PIANP, ADARB2, APBB1IP, ZNF683, PNOC, DPPA4, ADGRG5, GABRQ, PGA3, SLC15A1, VIL1, FGL2, OMD, IGDCC3, DOCK2, P2RY12, DAPL1, SFRP4, HES4, CCR2, ALOX5AP, MT1H, GPR34, GAPT, LYZ, SLC5A1, ITGAM, SDK2, DDX25, FLRT1, DACT2, CYP4B1, IL21R, ST8SIA3, GALR2, CD84, SMTNL2, SLAMF7, STUM, PLD4, MSI1, KCNN1, SLC29A4, FCGR2B, CPNE7, TFEC, GPR82, PIK3CG, ZBED2, LRG1, CNIH2, COL8A1, SIX3, MT1G, NR5A1, ARHGAP15, MAPK4, HPCAL4, KIF1A, PCDHA10, TMSB15A, SLC7A3, LAMA1, PPP2R2C, SPRR1B, SAMD11, OPRK1, CX3CR1, TRIM61, KCNA6, AGR2, SGSM1, GPC2, ADAMDEC1, FST, ALPL, RTBDN, KCNF1, CXCL9, SOX3, OLFM2, MMP28, PTPN22, FGF17, SERPINB7, VAX2, SCIMP, SFTPB, EVI2A, TUBB2A, HPGDS, LY6G6C, LMX1B, NXF2, RND2, ELOVL4, IGLON5, CHGA, PCYT1B, SOX11, SLC10A4, SCUBE3, GSC, CYP1A2, PHF21B, PTPRC, ATP1B2, SIX2, TLR7, GLI1, PCDH15, BTBD17, ITGBL1, CBX2, ALOX12B, TMPRSS2, GPT, RSPO1, INA, CELF3, TMEM52B, BHMT2, PYY, ECEL1, CRTAM, LCN2, RRAD, PLA2G3, FZD2, CYP2W1, MT1A, MT1M, SRSF12, VNN1, LHX2, GFRA3, EVI2B, IGSF21, HAPLN4, SNCG, GABRA3, TMED7-TICAM2, CXCL11, SLPI, UPK2, COL25A1, THBS4, EMILIN3, LILRA2, EDN3, TGM1, MLC1, SLC28A3, PDZK1IP1, BRSK2, DPF1, DISP3, NKAIN1, TMEM178A, OR1N1, SLC34A2, KCNG3, DDIT4L, CRISP3, KCNG1, CTSE, CSMD1, NPTX2, P2RY13, TLR10, C3AR1, SIGLEC8, TBX1, OLR1, KIRREL2, COCH, TAGAP, ELAVL3, IGF2BP1, MT1E, CD1E, CSF1R, ST8SIA2, SCT, FFAR4, PAX2, FCGBP, SNCB, PI3, FCGR2C, RIPPLY3, FCGR3A, SH3GL3, IP6K3, SLCO2B1, POF1B, ODAD3, DHRS9, CCR5, TREM2, FREM2, CCR4, EPYC, SELENOV, ADIRF, ADAMTS19, SLC17A7, CELF5, COL10A1, CEL, RASSF10, CHIT1, TBX4, TMSB15B, DPYSL5, SIRPB2, CLDN16, BTK, HTR1D, CRLF1, GLT1D1, TUBB2B, APOC2, GPC3, AADAT, GRIK4, FSD1, CPT1C, GALP, TMEM59L, CYBB, CD300LF, ADORA3, AQP9, GRIK3
